Paper: PMC7069200
Gene lists read by software from the paper's tables and supplementary files (Rummagene). Names were converted to human gene symbols, whatever the organism studied; row order is not kept.

Column: 12885_2020_6658_MOESM8_ESM.xlsx-Sheet1-Genes_lists_which_used_for_targeted_secquencing
Caption: sequencing is widely used to predict TMB in pan-cancer analyses. We calculated TMB using **4**  Additional file 8
Genes (467): KMT2B, PIK3C3, BBC3, WWTR1, RB1, MEF2B, MET, RAD51C, IGF1, SPOP, MAPKAP1, FLT4, SPEN, MITF, H3C13, H3C12, ID3, EZH1, CARM1, NEGR1, SMAD2, PTPRT, CHEK2, TERT, LATS2, RTEL1, RET, RICTOR, TET2, MYD88, EGFL7, EP300, MSH2, NF2, ANKRD11, BCL2L11, SDHAF2, H3C1, PTEN, NSD3, PBRM1, CSF3R, MSH3, XPO1, KMT5A, NOTCH3, ROS1, POLE, MSH6, ATR, HOXB13, CBFB, ARID5B, FGFR2, SESN3, TNFAIP3, ALOX12B, ATM, NCOR1, BRIP1, CDH1, BCOR, PIK3CG, ERCC2, ASXL2, TAP1, RAD54L, PALB2, ARAF, GNAQ, JUN, DAXX, H3-3B, ERG, PNRC1, AKT3, FYN, GLI1, TBX3, PMS2, H3-3A, CTCF, SDHA, BCL2L1, NKX2-1, SRSF2, DCUN1D1, CTNNB1, NOTCH1, FANCA, ERCC5, TP63, DICER1, TGFBR2, TGFBR1, SH2B3, LYN, KMT2C, NTRK1, XIAP, AGO2, KMT2D, TP53BP1, IFNGR1, TSHR, VEGFA, TSC2, FGFR3, EPHA3, EIF4A2, SHOC2, PMAIP1, PPP4R2, MEN1, MAP3K14, U2AF1, PIK3CB, RAD51, CXCR4, PTP4A1, AMER1, PAX5, MGA, ICOSLG, PRKCI, TAP2, PDGFRA, IRS1, FOXA1, RAD50, AKT2, IKZF1, H3C3, CRLF2, SDHB, PRDM1, FOXP1, YES1, RASA1, H3C10, MAX, RAD51B, NTHL1, NPM1, NUP93, INHBA, RAD51D, FGFR4, ERRFI1, BARD1, CASP8, PIK3CA, MAP2K4, APC, PIK3CD, CDKN2C, FGFR1, STAT3, ERF, RAF1, PMS1, TMPRSS2, GSK3B, PDGFRB, SMARCB1, VTCN1, DOT1L, BRD4, KIT, PTPRD, ZFHX3, MYCN, SUZ12, EIF1AX, JAK2, CSDE1, IKBKE, BRAF, DNMT1, KDM6A, TMEM127, DDR2, B2M, MAP2K1, CD274, CDC42, INSR, INPP4B, DIS3, TET1, CDK6, BCL6, STAT5B, H3C11, H3C6, BIRC3, CTLA4, MPL, EIF4E, BAP1, MYOD1, CALR, CCND3, CDC73, LATS1, STK11, SOCS1, KDR, SDHC, ETV1, ESR1, TCF3, AR, PTCH1, MSI2, ERCC4, SDHD, RPS6KB2, FH, CDKN2B, SESN1, MYC, INPP4A, MRE11, TRAF2, PIK3R3, DNMT3A, GATA2, VHL, ATRX, ACVR1, PREX2, PRKAR1A, FANCC, KRAS, PPARG, EPCAM, CBL, FUBP1, H3-4, BCL2, NOTCH4, NTRK3, KLF4, NCOA3, MCL1, FAT1, JAK3, GATA3, TEK, UPF1, HLA-A, NFE2L2, RECQL4, HGF, E2F3, SMARCD1, IGF2, ABL1, SYK, PIK3R2, BCL10, H3C4, GRIN2A, SMAD4, RRAS, NSD1, SOX17, COP1, MAPK3, NKX3-1, DNMT3B, BRCA2, MAP3K13, MUTYH, CDK4, MDC1, PIK3R1, KEAP1, NTRK2, ABRAXAS1, H3C8, CEBPA, ARID2, BTK, PLCG2, PDCD1, AXL, AKT1, GPS2, GREM1, CDK8, GNA11, RXRA, DNAJB1, PTPRS, CENPA, PLK2, RAD52, KDM5C, TSC1, SETD2, H3C2, ERBB2, MDM2, SLX4, IL7R, RBM10, HNF1A, ELOC, INPPL1, PPP2R1A, SPRED1, TOP1, HLA-B, IRS2, IGF1R, AXIN2, STAG2, MAP3K1, SOX2, SH2D1A, MTOR, RAC2, NF1, SESN2, CD276, TNFRSF14, STK40, RAC1, SMO, FLT3, IL10, CDKN2A, CCNQ, SMAD3, CARD11, PDCD1LG2, NRAS, NFKBIA, NOTCH2, EPHA5, CYSLTR2, LMO1, H2BC5, BABAM1, JAK1, CDKN1B, RYBP, NBN, NUF2, FBXW7, AXIN1, SOS1, FOXO1, CCNE1, CDKN1A, RHEB, RRAGC, POLD1, FGF3, SRC, DUSP4, CD79A, PHOX2B, MLH1, MALT1, EZH2, RHOA, MYCL, RPS6KA4, INHA, EGFR, SUFU, KMT2A, RUNX1, ELF3, CHEK1, FOXL2, IDH1, CREBBP, WT1, XRCC2, PGR, REL, H1-2, BMPR1A, ETV6, TENT5C, WHR1, BLM, GNAS, STAT5A, GATA1, TRAF7, H3-5, TP53, AURKA, MED12, RECQL, MDM4, PAK1, YAP1, SF3B1, SHQ1, IDH2, CIC, IRF4, CDK12, PTPN11, RPTOR, PPP6C, PRDM14, EED, NSD2, PDPK1, CD79B, RARA, H3C7, MST1R, RAD21, HRAS, PRKD1, ALK, ERCC3, CCND1, KNSTRN, PARP1, AURKB, EPAS1, MAP2K2, CRKL, FLT1, KDM5A, MSI1, PIK3C2G, MAPK1, PRKN, ARID1B, RNF43, RAB35, FGF4, ASXL1, DROSHA, CYLD, CUL3, EPHA7, ARID1A, MST1, SOX9, RIT1, EPHB1, PIM1, SMARCA4, H3C14, FLCN, BRCA1, TCF7L2, PPM1D, FGF19, SMYD3, PAK5, RRAS2, CCND2, ERBB3, CSF1R, ERBB4

Column: 12885_2020_6658_MOESM8_ESM.xlsx-Sheet1-Unnamed_1
Caption: sequencing is widely used to predict TMB in pan-cancer analyses. We calculated TMB using **4**  Additional file 8
Genes (308): DICER1, CDH1, GALNT12, GSK3B, MEN1, AKT2, CCND3, CDC73, EPHA3, RAD52, EPHA7, SRSF2, FLT1, FANCD2, STAT3, NUP93, EZH2, CIC, FANCF, SUFU, FANCE, KDM5C, NTRK2, CSF1R, PPP2R1A, IRF4, SYK, CD274, KMT2D, PIK3CB, ERBB2, INPP4B, STAT5B, H3C4, SPTA1, NOTCH1, H3C8, MSH6, ARID2, H3C6, SDHB, NBN, H2BC5, SMAD4, SMAD3, PAX5, POLE, H3-3A, SDHD, PMS2, LATS1, CHD1, KMT2C, DNMT3A, SMAD2, ATR, MAP3K1, CARD11, NTHL1, RB1, FOXP1, TENT5C, IDH2, NKX2-1, CDK8, KIT, SMARCA4, AKT1, VEGFA, FLT3, CD79B, ARID1B, ARAF, GLI1, ERG, IKZF1, SPEN, CBFB, BCL2L1, GNA11, RBM10, KRAS, H3C2, NOTCH2, SLX4, PTPRD, SOX2, GSTM1, MSH2, EPHA5, RAD51D, FGFR3, VHL, H3-5, CRKL, POM121L12, EGFR, PTCH1, TET2, SDHC, ALK, APC, RUNX1, SETD2, AXL, TOP1, CCNE1, GNAQ, EPHB1, FGF4, PIK3CA, FANCL, AURKA, FGFR2, CDKN2B, MAP2K4, PRDM1, U2AF1, JUN, SF3B1, KDM6A, MUTYH, PMS1, FLCN, BCL6, ERRFI1, TP63, CDK6, CHEK2, PDGFRA, H3C1, DOT1L, IKBKE, MITF, ARID1A, MYC, CHEK1, BRD4, RAD51B, TERT, PPP2R2A, INHBA, SOX9, PDGFRB, KDR, GRIN2A, HGF, FANCG, MYCN, PTPN11, H3C13, MCL1, IRS1, TGFBR2, CBL, RET, MRE11, CCND2, JAK3, FANCA, AURKB, TP53, FGF19, PRKDC, KEAP1, RAF1, CDKN1A, STK11, KMT2A, GATA3, ERBB4, MAP2K2, AKT3, MDM2, HNF1B, ABRAXAS1, GNAS, IGF2, PIK3R2, IRS2, ROS1, BRAF, RAD50, SPOP, CRLF2, EP300, GRM3, ABL1, NTRK3, BRCA1, MSH3, H3C11, FGFR1, ESR1, MEF2B, ASXL1, ERCC1, MTOR, FUBP1, H3C10, CDK12, TNFSF11, MET, JAK2, SMO, RNF43, HRAS, FLT4, CDKN1B, PIK3CG, CDKN2C, NF2, SMARCB1, CCND1, CTNNB1, AMER1, DDR2, BRCA2, BTK, FBXW7, GSTT1, EMSY, PRKAR1A, MYD88, FOXL2, AXIN1, KDM5A, TNFRSF14, TNFAIP3, H1-2, GREM1, CTCF, WRN, SOCS1, NTRK1, PLCG2, TSC1, IL7R, NPM1, CD79A, NSD1, RARA, TSHR, TSC2, CEBPA, PTEN, RAC1, SRC, ATM, NOTCH3, ERBB3, STAG2, NFKBIA, NFE2L2, RAD51C, H3-4, FGFR4, MAP2K1, MYCL, CDK4, LRP1B, H3C3, FH, BAP1, FAT3, BCOR, H3C12, ATRX, FGF3, PALB2, PBRM1, IGF1R, MDM4, FANCC, CDKN1C, NF1, HNF1A, BLM, XRCC2, CUL3, FAT1, RPTOR, POLD1, BCL2, MLH3, GATA2, FANCI, MED12, RAD51, RAD54L, JAK1, TBX3, PIK3R1, DAXX, RICTOR, GATA1, IDH1, CDKN2A, SDHA, NRAS, WT1, AR, BARD1, CREBBP, BRIP1, MLH1, PRKN, MPL

Column: 12885_2020_6658_MOESM8_ESM.xlsx-Sheet1-Unnamed_2
Caption: sequencing is widely used to predict TMB in pan-cancer analyses. We calculated TMB using **4**  Additional file 8
Genes (423): JAK1, PDE11A, PGR, TOP2A, NTRK3, ATRX, SETBP1, IGF2, ERBB4, STT3A, PMS1, CTNNB1, TSHR, FANCG, EML4, ALDH2, CSF1R, PRKACG, ALK, ERCC2, FANCA, JARID2, PALLD, SETD2, PTEN, SMAD7, YAP1, FANCC, CDKN2B, PKHD1, SPRY4, MAP3K1, KMT2A, POLH, MTOR, IFNG, PTPN13, NRAS, FANCM, EGFR, CYP2A13, MSH2, KDR, BTK, JAK2, BRCA2, CDK12, SLC7A8, WT1, RICTOR, GSTT1, EZH2, CHEK1, TAP2, PRKAR1A, PRKCI, FANCL, KDM5A, BUB1B, GNAQ, FGF19, KEAP1, BRD4, ATF1, LMO1, BRAF, SDHD, MAP3K4, EPCAM, POLD3, MED12, FANCF, MEF2B, AMER1, TYMS, TUBB4B, PARP1, HSD3B1, TNFRSF11A, DPYD, SLC34A2, MCL1, ARID1B, SDHA, AKT1, HRAS, TSC2, ABCC2, BMPR1A, NKX2-1, MAP2K4, CTLA4, CTCF, NAT1, KMT2C, LHCGR, ZNF703, AFDN, FLT3, ERCC1, RAD51D, NCOR1, CUL3, HLA-A, ADH1B, ABCB4, NF2, MAP4K3, PTK2, KDM6A, SOS1, KIF5B, KIF1B, GSTM4, ARID2, PPP2R1A, WAS, NOTCH3, ARID1A, HGF, TNFSF11, BTG2, NFE2L2, SMARCB1, CRKL, DNMT3A, PRF1, TOP1, KMT2B, GSTP1, PTPN11, CDH1, SMAD4, BAX, HDAC9, TEKT4, KRAS, SBDS, XRCC1, NTRK2, FLT1, ROS1, SOX14, SMARCA4, ARAF, CBL, PDK1, MLH3, GATA6, CUX1, FGFR3, BRIP1, ERCC4, NTRK1, GRM8, CASP8, IFNGR1, CYP3A5, TSC1, MTHFR, MAP2K2, EPAS1, TNFAIP3, IKBKE, GNAS, APC, CD274, KITLG, PRSS3, TUBB4A, AXL, ETV1, NF1, FGFR4, IDH2, CYLD, BAD, TP63, BAP1, CREBBP, TP53, CHEK2, RAF1, MLH1, GATA2, NRG1, CDK6, PHOX2B, PAX5, ASXL1, JUN, AURKB, CDKN1A, CDK4, TGFBR2, CDKN1B, GSTM1, CDKN2A, RASGEF1A, ERCC3, TMPRSS2, GSTM5, ETV4, STAT3, ASCL4, KIT, CHD4, PALB2, NOTCH1, CBLB, SDHB, PDGFRA, TAP1, MLLT3, SMAD3, PDCD1, CDK10, SF3B1, SOX2, PLAG1, RAD51, PRKN, RB1, AKT3, AXIN2, PRDM1, PMS2, ADH1C, CEP57, ADGRB3, PIK3R1, MAP2K1, SPOP, FGFR1, WRN, RARG, MAX, EP300, CD74, ATR, RUNX1, NFKBIA, PDGFRB, BCL2, ERBIN, NPM1, PARP2, ATIC, DUSP2, ZNF2, CYP2D6, TNFRSF14, RECQL4, GATA4, HNF1B, MYH9, MECOM, STAG2, PRKACA, ERBB2, CCN6, SOX1, LYN, AKT2, BCR, SUFU, GNA11, EXT1, NOTCH2, FBXW7, CDC73, ERCC5, BCL2L11, TTF1, MDM2, IRF2, RHOA, PAK3, HNF1A, SRC, DHFR, FAT1, STMN1, SMAD2, FANCI, VEGFA, DAXX, CXCR4, TPMT, ABCB1, POT1, FOXA1, PIK3CA, LZTR1, MRE11, GATA3, CDKN2C, XPA, ERBB3, SMO, DDR2, NQO1, BRCA1, RAD50, GRIN2A, QKI, EPHB2, BLM, MET, CYP2C19, MUTYH, PRSS1, MLLT1, CYP19A1, THADA, SEPTIN9, ETV6, MYC, RELN, DICER1, TUBB3, EPHA2, NKX2-4, PLK1, NBN, MPL, CDK8, ADH1A, ZNF217, PBRM1, AURKA, ARID5B, RET, UGT1A1, AIP, BIRC3, KLLN, MGMT, GRM3, POLE, SOX21, SDC4, MDM4, EXT2, TEK, HDAC2, SDHC, PRKDC, MITF, IKZF1, DLL3, TMEM127, PPARD, TNFRSF19, AR, FH, RAD51C, CEBPA, EPHA5, IGF1R, MSH6, POLD1, ATM, FANCE, CYP2A7, PDCD1LG2, RAD54L, CYP3A4, VHL, BARD1, BAK1, MYCL, JAK3, MYCN, TERT, FLT4, SLC3A2, ESR1, IDH1, RARA, EWSR1, CYP2B6, EPHA3, INPP4B, RNF43, XPC, FOXP1, RAD51B, CDA, VAMP2, CYP2C9, CDKN1C, RRM1, MEN1, CCND1, RPTOR, TET2, CCNE1, RAC3, NSD1, RUNX1T1, KMT2D, IL7R, PIK3C3, PIK3R2, FANCD2, CYP2A6, PTCH1, MYD88, LRP1B, TUBB6, DENND1A, FRG1, U2AF1, PTPRD, FGFR2, GATA1, RAC1, SGK1, B2M, SRY, STK11, FLCN

Column: 12885_2020_Article_6658.nxml--Unnamed_0
Caption: in glioma, we first analyzed the types and distributions of nonsynonymous mutations (Supplementary Table **1**)  Statistical significance of TMB in mutant and wildtype group of indicated genes in gliomas(n = 897)IDH1TP53ATRXTTNPTENCICEGFRMUC16PIK3CANF1PIK3R1RYR2FLGFUBP1SYNE1HMCN1PKHD1LRP2RB1SPTA1
Genes (20): FLG, EGFR, RB1, PKHD1, PIK3R1, TTN, LRP2, SPTA1, PTEN, CIC, NF1, PIK3CA, FUBP1, ATRX, SYNE1, IDH1, MUC16, TP53, RYR2, HMCN1
